Paper: PMC8627504
Source: Rummagene, which extracts columns of genes from supplementary tables. Genes are given as human symbols even where the study used another organism, and not in the table's order.

Column: 41408_2021_582_MOESM1_ESM.docx-0-ABL1
Caption: upper limit of normal with or without evidence of bone marrow failure (see also **Supplemental Material**)  Supplemental Materials
Genes (5): ASXL1, BCOR, BCORL1, BRAF, CALR

Column: 41408_2021_582_MOESM1_ESM.docx-0-CBL
Caption: upper limit of normal with or without evidence of bone marrow failure (see also **Supplemental Material**)  Supplemental Materials
Genes (5): CDKN2A, CEBPA, CSF3R, CUX1, DDX41

Column: 41408_2021_582_MOESM1_ESM.docx-0-FLT3
Caption: upper limit of normal with or without evidence of bone marrow failure (see also **Supplemental Material**)  Supplemental Materials
Genes (5): GATA1, GATA2, GNAS, IDH1, IDH2

Column: 41408_2021_582_MOESM1_ESM.docx-0-IKZF1
Caption: upper limit of normal with or without evidence of bone marrow failure (see also **Supplemental Material**)  Supplemental Materials
Genes (5): JAK2, JAK3, KDM6A, KIT, KMT2A

Column: 41408_2021_582_MOESM1_ESM.docx-0-NPM1
Caption: upper limit of normal with or without evidence of bone marrow failure (see also **Supplemental Material**)  Supplemental Materials
Genes (5): NRAS, PHF6, PIGA, PPM1D, PRPF8

Column: 41408_2021_582_MOESM1_ESM.docx-0-PTEN
Caption: upper limit of normal with or without evidence of bone marrow failure (see also **Supplemental Material**)  Supplemental Materials
Genes (5): PTPN11, RAD21, RIT1, RUNX1, SETBP1

Column: 41408_2021_582_MOESM1_ESM.docx-0-SF3B1
Caption: upper limit of normal with or without evidence of bone marrow failure (see also **Supplemental Material**)  Supplemental Materials
Genes (5): SH2B3, SMC1A, SMC3, SRSF2, STAG2

Column: 41408_2021_582_MOESM1_ESM.docx-0-STAT3
Caption: upper limit of normal with or without evidence of bone marrow failure (see also **Supplemental Material**)  Supplemental Materials
Genes (5): STAT5B, SUZ12, TET2, TP53, U2AF1
